Gene lists read by software from the paper's tables and supplementary files (Rummagene). Names were converted to human gene symbols, whatever the organism studied; row order is not kept.

Genes (476): AHCYL1, CSNK1G1, NLK, DVL3, MAP2K4, INSRR, WNT6, CCNE2, CTBP1, MAPK14, SNAI1, PLA2G2F, ATP6V0A1, CUL1, PLCB1, RBL1, GLI2, IL13, PLCB3, WNT4, FGFR3, STAT5A, LAMC1, CXXC4, TBL1XR1, ITGA6, COL4A2, CASP3, RXRG, RAF1, PDPK1, PLA2G10, FOXO3, RUNX1T1, PLA2G1B, AXIN2, E2F1, STAT1, IL10, CYCS, WNT8B, IL5, SH2D2A, MDM2, SOX9, CAMK2B, MAX, APAF1, BAD, MS4A2, SKP1, CXCR2, FCER1G, FGF18, RXRA, LAMA5, CDKN1A, HLA-DMB, PRG2, ATP6V1G3, PLA2G12B, CASP9, SRF, LYN, ATP6V0A2, IL4, FN1, HLA-DQB1, CCND2, CHUK, PRKCD, PLA2G4E, PLCB4, IGSF5, CREBBP, WNT5B, SFRP4, PLA2G2D, PDGFRB, IGF1, PSEN1, GAS1, NOS3, PRKACB, CCL11, CREB5, CSNK1A1L, CDKN2A, PTHLH, LAMB2, ATP6V1E1, CREB3L4, MEF2D, CER1, IGF1R, BTRC, EPX, HRAS, PLA2G4A, PLCG1, CSNK1A1, TRAF6, SMO, TBL1X, FZD1, RXRB, PLA2G4B, WNT16, PLA2G3, CALM1, PPP3R1, KLF4, CCL5, PDGFD, PPARD, HLA-DPB1, BMP4, ITPR1, APC2, ATP6V0B, PIK3R2, NFKB1, VEGFA, PPP2R1B, COL4A6, DPPA4, EGF, LAMA2, NFKBIA, PPP2R5A, SPHK1, GLI1, WNT9A, VANGL1, SFRP5, DKK4, CSNK2A1, HLA-DOB, ITGA3, DKK2, JMJD7-PLA2G4B, HHIP, PRKCB, WNT7B, CREB3L3, EP300, NKX3-1, PIAS3, CKS1B, ITPR3, LRP6, ATP6V1C2, CSNK1G3, FZD9, FZD8, RAB23, FHIT, CTBP2, SALL1, MEF2C, CXCL1, LAMA3, FRAT2, TCF7L1, FRAT1, ITGA2, ARAF, FZD2, PTPRZ1, PLCG2, CRIPTO, MAP2K1, NANOG, CAMK2G, SFRP2, CHD8, NKX2-5, GIT1, LAMB4, SOX17, CDK2, E2F2, CHP2, TRAF2, PDGFC, LAMB1, CSK, MAPK9, TCF7, SPI1, FZD6, PDGFRA, RARB, CREB3, WNT8A, MYC, MAPK3, ATP6AP1, NPR2, AXIN1, PLA2G5, NR6A1, AKT1, CNP, WNT2, CREB1, KDR, LAMB3, CCNE1, RB1, CDK4, SALL4, SMAD2, BMP8A, HSP90AB1, COL4A1, ZIC3, PTGS2, ATP6V0E2, PIK3CA, SMAD4, SOS2, MMP7, CDKN1B, MTOR, TCF7L2, CD40LG, RASA1, AKT2, CAMK2A, KRAS, NFAT5, PIAS1, WNT2B, AR, IHH, FOXO1, WNT10A, MAP3K7, SHH, FGF9, WNT1, PTH1R, ATP6V1G2, ATP6V0C, WNT5A, ITGAV, FZD10, HSPB1, MAPK13, IKBKB, SIAH1, XIAP, ATP6V1F, HBEGF, LRP2, PIK3R5, PPP3CB, TGFA, EPHA1, RAC2, MAPK8, KLK3, ATP6V1C1, ATP6V0A4, STAT3, SFRP1, FZD4, BRAF, CREB3L2, CDC42, MAPK11, TRAF4, GRB2, LAMA4, SRD5A2, THRA, ATP6V1B2, RASSF5, SKP2, WNT11, INS, HLA-DRB5, ATP6V0D2, IL9, ADAM17, IKBKG, MYOCD, EGFR, CSNK2B, NKD1, ROCK1, HLA-DRA, PIK3CD, AKT3, MET, PORCN, MAPK1, PIK3R1, RAC3, BMP8B, SRC, DKK1, BCL2, PRICKLE1, CTNNBIP1, TNF, FCER1A, BCL2L1, DVL1, CCNA1, ITGA2B, MAPKAPK2, NOD1, WIF1, LAMC2, SENP2, TP53, HSP90B1, ITPR2, SMAD3, STK4, ATG5, PPP3CA, JAM2, PPP3R2, COL4A4, HLA-DPA1, PIAS4, ATP6V1D, CTNNB1, CDKN2B, LRP5, PLA2G6, ZBTB16, SPHK2, WNT7A, WNT3, PIK3CB, ATF4, GSTP1, HLA-DQA1, BMP6, PTCH2, SHC2, PPP3CC, FBXW11, NFATC4, MEF2A, JUN, PRKACG, CXCR1, FZD3, PTK2, PLCB2, PRKCG, HLA-DMA, CACYBP, HLA-DQA2, DAAM2, BIRC2, MAPKAPK3, BMP5, RUVBL1, ZIC2, PDGFB, PRICKLE2, WNT10B, CDK6, PLA2G12A, PRKCZ, WNT9B, LEF1, F11R, TRAF3, MAP2K2, SUFU, ERBB2, PPP2R5C, PIK3R3, PPP2CB, CHP1, NRAS, NKD2, ROCK2, MAP3K14, PPP2R5E, NOS2, WNT3A, ATP6V1H, SOX2, PXN, PTEN, CCND3, FGFR1, FGFR2, POU5F1, FOXD3, PRKCA, CAMK2D, ELK1, RBX1, PLA2G2E, MEF2B, CSNK1G2, LAMA1, CXCL8, CREB3L1, PPP2R5B, DHH, ATP6V1E2, BMP7, FZD5, TRAF1, STK36, PTPN11, PAK1, GLI3, MAPK12, MAPK10, FZD7, CD40, BIRC3, CCND1, IL3, PPP2CA, APC, STAT5B, PRKX, MKI67, GSK3B, RASSF1, NFATC2, ATP6V1A, SOS1, FOSL1, ADAM10, PLA2G2C, RUNX1, HLA-DRB1, DVL2, ITGB1, CSNK2A2, E2F3, PDGFA, DAAM1, RHOA, ATP6V1B1, CSNK1E, HLA-DOA, TRAF5, TJP1, PIK3CG, PTCH1, PLA2G2A, CSNK1D, PPP2R5D, ATP6V0E1, PPP2R1A, RAC1, JAM3, TCIRG1, ATP6V0D1, BMP2, RELA, PIAS2, HSP90AA1, VANGL2, FGF2, NFATC3, TBL1Y, NFATC1, ATP6V1G1, RNASE3, PRKACA, LAMC3
Column: 12672_2024_1442_MOESM2_ESM.xlsx-Supplementary_Table_2-Supplementary_Table_2

Genes (365): CXCL6, ROCK2, CYCS, HLA-A, RASGRP2, VAV2, PRKCA, MYH2, IKBKB, ADCY9, CXCR4, CD34, CRK, PRKAR1A, KNG1, CXCL14, PIK3C2G, PRKACA, PRKCB, GNAI2, SHC3, NFKB2, VAV1, CXCR1, CD8A, ITK, CASP9, GRB2, PLCB1, HLA-DQB1, ADCY4, SHC1, HLA-DRB1, GNG4, PLCB3, GNG3, MYH3, LAMA2, CCL23, ELK1, CSF1, ITPR1, IL13, MAPK1, CCR4, CHUK, GNAS, HLA-E, PIK3CB, PLCG2, IL3, ADCY2, RAC1, CD247, CCL2, PLCE1, CAT, ICAM2, CCL11, FYN, PIK3R5, CXCR5, EIF4G3, JAK1, PARD3, PDGFA, NFATC2, RAF1, FOXO3, GNG11, WASL, ITGAL, CXCL3, TGFB2, CXCL10, HLA-DMB, PIK3R1, GNAI3, STAT1, GNG10, CXCL5, TLR4, IL10, MAPK3, JUN, SOD2, RETN, SELP, TNF, CXCL11, HLA-DQA1, CCR8, STAT2, RAC3, IL11, CD28, IL1A, HRAS, CD40, IL17A, CCL3, DOCK2, PRKACG, PRF1, BCAR1, PIK3CG, CCR10, CXCL1, THBD, PPBP, WAS, IL5, SRF, MYH8, KRAS, NOX1, PIK3CA, PRKAR2B, NCF1, PECAM1, CD58, GSK3A, APOE, CXCL13, SELL, GNAQ, MYH7, CX3CR1, ITGA4, C6, AKT2, TRAF6, ROCK1, ELMO1, ABL2, CX3CL1, CRKL, HLA-C, CD80, EIF4G1, CCL28, SOS2, SOS1, XCL2, CD3G, CCR3, CCR7, RELA, PXN, IL7, SHC2, CCL5, SELPLG, CCL8, RAP1A, GNB1, STAT3, TIAM2, CD3D, IL12B, LYN, NRAS, CCL7, IL4, IFNB1, ARHGEF1, PIK3R3, IRAK1, BID, IGF1R, GNG2, GNB4, TGFB3, CAV1, SOD3, CSF2, F2R, ADCY1, HLA-DQA2, CXCR3, HLA-G, MYH6, SGCA, XCR1, HLA-DRB5, PF4, CCND1, IKBKG, CD55, GNGT2, CXCL2, TLR2, FGR, ARRB2, CCR1, GNG5, STAT5B, ADCY6, GNG8, IL15, GRK5, MAP2K1, CCR2, GSK3B, MYH1, PRKCD, ITGAM, HCK, XCL1, CD44, CCL26, CXCL9, CCL25, SGCD, MYH15, PIK3R2, CCL21, CEBPB, CCL20, CD40LG, ARRB1, CXADR, GNG7, HLA-DPB1, GRK1, MYH14, CXCL8, CXCR6, C5, LIMK1, GNG12, DMD, ACTB, CD3E, CCL15, GNB5, NFKB1, RAP1B, MAPK14, DAG1, C7, JAK3, NFATC1, PLCD1, CD4, CCL17, AKT1, PAK1, JAK2, CCL14, ADCY3, ADCY5, PTPN11, CCR6, CCL16, CSF3, NFKBIB, MYH10, CCL1, IGF1, PLCD3, VCAM1, MT-CO2, TGFB1, RAC2, PREX1, F2RL3, SGCG, HMGB1, IL2, PLCB4, CCL4, IL12A, TIAM1, BRAF, ADCY8, HLA-B, MYH9, GRK4, PLCB2, CCR5, GRK3, GHR, CCL3L1, GNB2, IL6, MYH4, IFNG, SELE, PF4V1, GNGT1, CD86, GNA13, HLA-DRA, GNB3, CCL19, PRKX, MYH7B, MAP3K7, VAV3, HLA-DOA, SHC4, GATA3, CCL13, C3, GRK6, PRKCZ, CDC42, RHOA, SOD1, ITGB1, PRKAR2A, SGCB, HLA-DMA, MYH11, MAP2K3, F2, HLA-DOB, HLA-DPA1, GRK2, SPI1, GNAI1, ADCY7, PRKACB, EIF4G2, PLCD4, AKT3, CCL4L2, HLA-F, CCL18, PIK3CD, FOS, ACTG1, CSK, GH1, IL6R, AGER, PTK2B, CASP3, MYH13, ABL1, CSNK2A1, PPP1R12B, CD2, CCR9, PTK2, IFNA1, PRKAR1B, GNG13, GRK7, PLCG1, ITGB2, CCL22, KITLG, CCL27, NFKBIA, CXCL16, ICAM1, CXCR2, CCL24, GNA12, CASP8, IL6ST, CXCL12, MYL2
Column: 12672_2024_1442_MOESM2_ESM.xlsx-Supplementary_Table_3-Supplementary_Table_3

Genes (117): PSMC1, CITED2, PSMB1, PSMD12, CA9, FHL2, PSMD7, PSME3, PSMD11, HIF1AN, PSMB2, PSMD2, CUL2, EIF1, PSMD3, HIF3A, ELAVL1, RPA1, CDKN1A, PSME1, PSMD6, PSMB3, UBA52, EGLN2, PSMD10, CREB1, PSMA1, PIK3R1, RPS27A, AKT1, BAX, PSMB6, ATM, NFKBIB, PSMA5, SEM1, PSMC3, ELOB, PSMB11, VEGFA, PSME4, PSMD4, UBC, PSMF1, UBE2D3, UBB, FLT4, JUN, PSMD14, PSMC5, PSMB5, MAPK8, PSMD9, TP53, PSMC4, TAF1, ABCB1, EIF2S2, PLCG1, PSMD5, PSMC6, PSMA6, COPS5, PSMB8, ELOC, EGLN1, MDM2, HIC1, IGFBP3, PSMD8, AJUBA, NOS3, PSMA4, PSMA2, WTIP, EPO, PSME2, DNAJB1, SHC1, EIF2S1, PSMD13, NQO1, HIGD1A, UBE2D1, PSMB7, ARNT, EGLN3, VHL, EIF2B3, UBE2D2, ASPH, HIF1A, PSMB10, EIF2B2, LIMD1, PRKCB, PSMB9, HRAS, HSP90AA1, HSPA1A, EIF2B5, PSMC2, EPAS1, EDN1, PSMA3, PSMD1, P4HB, EP300, RBX1, CREBBP, PSMB4, PIK3CA, GADD45A, PSMA7, EIF2B4, PSMA8, LDHA
Column: 12672_2024_1442_MOESM2_ESM.xlsx-Supplementary_Table_4-Supplementary_Table_4

Paper: PMC11480302
